Paper: PMC11374652
Gene lists read by software from the paper's tables and supplementary files (Rummagene). Names were converted to human gene symbols, whatever the organism studied; row order is not kept.

Column: fimmu-15-1443108.nxml-Table_1-Gene
Genes (7): AQP1, HAVCR1, LCN2, BAX, GAPDH, FN1, TP53
